Paper: PMC12449196
Source: Rummagene, which extracts columns of genes from supplementary tables. Genes are given as human symbols even where the study used another organism, and not in the table's order.

Column: supplementary_materials_bbaf479.docx-9-Genes; supplementary_materials_bbaf479.docx-13-Gene
Genes (10): CGN EGFR FGF3 FGFR4 GJA8 PTPRD RGS5 RPA3 ST3GAL1 TP53

Column: supplementary_materials_bbaf479.docx-14-Gene
Genes (9): CGN EGFR FGFR4 GJA8 PTPRD RGS5 RPA3 ST3GAL1 TP53

Column: supplementary_materials_table_1_bbaf479.xlsx-Gene2ChildPathway-Unnamed_0
Genes (742): ABL2 ACBD6 ACP6 ACTB ACTN2 ADAM15 ADAMTS12 ADAMTS16 ADAMTS4 ADAMTSL4 ADAR ADCY2 ADCY8 ADHFE1 ADIPOR1 ADORA1 ADSS2 AGXT2 AHCTF1 AHRR AIM2 AKT3 ALDH9A1 AMACR AMER1 ANGPT1 ANKH APC APCS APH1A APOA2 APOBEC4 AQP10 AQP11 AR ARAF ARHGAP30 ARHGAP5 ARHGEF11 ARHGEF2 ARID1A ARID1B ARID2 ARID4B ARL8A ARNT ARPC5 ASH1L ASXL1 ASXL2 ATAD2 ATF3 ATF6 ATM ATP1A2 ATP1A4 ATP1B1 ATP2B4 ATP6V1C1 ATP6V1G3 ATP8B2 ATR ATRX AVPR1B AZIN1 B3GALNT2 B3GALT2 B4GALT3 BAP1 BARD1 BASP1 BCAN BCL2 BCL9 BGLAP BLM BLZF1 BPNT1 BRAF BRCA1 BRCA2 BRIP1 BTG2 BTK C1GALT1 C4BPA C4BPB C6 C7 C9 CA1 CA13 CA14 CACNA1E CACNA1S CALB1 CAPN5 CARD11 CCL28 CCNE1 CCNE2 CCT3 CCT5 CD160 CD1A CD1B CD1C CD1D CD244 CD34 CD48 CD84 CDC73 CDH10 CDH12 CDH17 CDH18 CDH6 CDH9 CDK12 CDKN2A CDKN2B CENPF CEP72 CFH CGN CHD1L CHI3L1 CHIT1 CHML CHMP4C CHRM3 CHRNB2 CKS1B CLNS1A CNTN2 COL14A1 COL22A1 COLEC10 COP1 COPA COPS5 COX6C COXFA4 CPNE3 CR1 CR2 CRABP2 CREB3L4 CREBBP CREG1 CRH CRP CRTC2 CSF1R CSRP1 CTSE CTSK CTSS CUL3 CYB5R1 CYP7B1 DAB2 DAP3 DARS2 DDR2 DECR1 DENND1B DERL1 DGKB DHX9 DICER1 DNM3 DOT1L DPM3 DPYS DTL DUSP10 E2F3 E2F5 ECM1 EDARADD EFNA1 EFNA3 EFNA4 EGFR EGLN3 EIF2AK1 ELF3 ENPP2 ENSA EP300 EPHA3 EPHA5 EPHA7 EPHB1 ERBB2 ERBB3 ERBB4 ERCC2 ESR1 ESRRG ETNK2 EXO1 EXOC3 EXT1 EZH2 F11R F13B F5 FABP4 FABP5 FAM91A1 FANCA FASLG FBXL18 FBXL7 FBXO32 FBXO4 FCAMR FCER1A FCER1G FCGR1A FCGR2A FCGR2B FCGR3A FCGR3B FDPS FGF3 FGFR1 FGFR4 FH FLAD1 FLG FLG2 FLT1 FLT3 FLT4 FMO1 FMO2 FMO3 FMOD FOXA1 FOXL2 FSCN1 FYB1 FZD6 G0S2 GALNT2 GATAD2B GBA1 GDAP1 GDNF GGPS1 GHR GJA5 GJA8 GLI1 GLUL GNA12 GNAS GNG4 GPR161 GPR25 GPR37L1 GREM2 GRIN2A GSK3B HAS2 HCN3 HDGF HEATR1 HEY1 HGF HHAT HJV HMGCS1 HNF4G HRNR HSD11B1 HSD17B7 HSPA6 IARS2 IFI16 IGF2 IKBKE IL10 IL19 IL20 IL24 IL6R IL7 IL7R ILF2 IMPA1 INHBA INPP4A INPP4B IQGAP3 IRF6 IRS1 ISG20L2 ITGA10 ITLN1 ITPKB IVL JAK3 KCNH1 KCNJ10 KCNJ9 KCNK1 KCNK2 KCNK9 KCNN3 KCNQ3 KCNS2 KCTD3 KDELR2 KDM5A KDR KEAP1 KHDRBS3 KIF14 KIF21B KIFAP3 KIRREL1 KISS1 KLHL12 KLHL20 KMO KRAS LAMB3 LAMC1 LAMC2 LATS1 LATS2 LCE1A LCE1B LCE1C LCE1D LCE1E LCE1F LCE2A LCE2B LCE2C LCE2D LCE3A LCE3B LCE3C LCE3D LCE3E LCE4A LCE5A LELP1 LGR6 LHX4 LHX9 LIFR LMNA LMOD1 LPGAT1 LRP12 LRRC52 LY96 MAEL MAP1LC3C MAP2K4 MAP3K1 MAPKAPK2 MBIP MCL1 MDC1 MDM4 MED12 MEF2D MEN1 MET MGA MGST3 MITF MMP16 MNDA MPL MPZ MRPL13 MRPL24 MRPL36 MRPL9 MRPS14 MRPS21 MRPS28 MSH2 MST1R MTMR12 MTR MTRR MTX1 MUC1 MYBL1 MYC MYCN MYO10 MYO7A MYOD1 MYOG NBN NCALD NCF2 NCOR1 NCSTN NDRG1 NDUFB9 NDUFS2 NDUFS6 NEK2 NEK7 NF1 NFASC NFE2L2 NFKBIA NID1 NIPBL NME7 NMNAT2 NNT NOTCH1 NOTCH2 NOTCH4 NPL NPR1 NR1I3 NR5A2 NSD1 NSUN2 NTRK1 NTRK2 NTRK3 NUBPL NUP155 OAZ3 OPN3 OPTC OR10J5 OR10X1 OR2B11 OR6F1 OR6P1 OSMR OXCT1 PABPC1 PAG1 PAIP1 PAK1 PAPPA2 PAX5 PBRM1 PBX1 PDCD1 PDE7A PDGFRB PEA15 PEX11B PEX19 PFDN2 PFKFB2 PGLYRP3 PGLYRP4 PGR PIAS3 PIGC PIGM PIGN PIGR PIK3C2B PIK3C2G PIK3CA PIK3CB PIK3CG PIP5K1A PKLR PKP1 PLA2G4A PLEKHA6 PLXNA2 PMF1 PMS2 PMVK POLR2K POLR3C POLR3GL POP1 POU2F1 PPFIA4 PPOX PPP1R12B PPP2R1A PPP2R5A PRCC PRDM9 PRDX6 PRELP PREX2 PRKAA1 PRKAB2 PRKN PRLR PRPF3 PSEN2 PSMA6 PSMB4 PSMD4 PTDSS1 PTEN PTGER4 PTGS2 PTK2 PTPN14 PTPN7 PTPRB PTPRC PTPRD PYGO2 RAB13 RAB25 RAB3GAP2 RAC1 RAD1 RAD21 RAD51B RASAL2 RB1 RBBP5 RBM8A REL REN RET RGL1 RGS1 RGS13 RGS16 RGS18 RGS2 RGS22 RGS4 RGS5 RGS7 RGS8 RGSL1 RHBG RICTOR RIPK2 RIT1 RNASEL RNF139 RNF152 RNF2 RORC RPA3 RPL30 RPL37 RPS27 RPS6KB2 RPTN RPTOR RRM2B RSPO2 RXRG RYBP RYR2 S100A1 S100A10 S100A11 S100A12 S100A7 S100A8 S100A9 SCCPDH SDC2 SDCCAG8 SDHA SDHB SDHC SDK1 SELE SELL SELP SEMA4A SEMA5A SERPINB10 SERPINB12 SERPINB13 SERPINB2 SERPINB3 SERPINB8 SERPINC1 SETD2 SETDB1 SF3B1 SF3B4 SGK3 SH2D1B SH2D2A SHC1 SKP2 SLA SLAMF6 SLAMF7 SLC12A7 SLC19A2 SLC1A3 SLC25A21 SLC25A32 SLC26A7 SLC26A9 SLC27A3 SLC29A4 SLC30A1 SLC30A10 SLC30A8 SLC39A1 SLC41A1 SLC45A2 SLC45A3 SLC6A18 SLC6A19 SLC6A3 SLC9A3 SMAD3 SMAD4 SMARCA4 SMO SMYD2 SMYD3 SNRPE SOAT1 SOX13 SOX9 SPRR1A SPRR1B SPRR2A SPRR2B SPRR2D SPRR2E SPRR2F SPRR2G SPRR3 SPTA1 SQLE SRD5A1 SRGAP2 SRP54 SSR2 SSTR1 ST3GAL1 STAG2 STK11 STK3 STMN2 STX6 SV2A SYT11 SYT2 TAF1A TAF2 TAGLN2 TAS2R1 TBCE TDRKH TERT TET1 TET2 TFB2M TGFBR1 TGFBR2 THBS3 THEM4 THEM5 TIMM17A TIPE2 TMEM67 TMOD4 TNFRSF11A TNFRSF11B TNFSF18 TNFSF4 TNN TNNI1 TNNT2 TNR TOMM20 TOR1AIP1 TP53 TP53INP1 TP63 TPD52 TPM3 TPR TRAF7 TRIB1 TRIM46 TRIO TSC2 TSHR TTYH3 TXNIP TYW2 U2AF1 UAP1 UBE2Q1 UBE2T UBE2W UCHL5 UCK2 UGT3A1 UGT3A2 UHMK1 UQCRB USF1 USP21 USP42 VAMP4 VANGL2 VCPIP1 VPS4B VPS72 WIPI2 WT1 XCL1 XCL2 YOD1 YWHAZ ZC3H11A ZFHX3 ZFPM2 ZNF12 ZNF124 ZNF496 ZNF669 ZNF670 ZNF704 ZNF706 ZP4
